Paper: PMC4368117
Gene lists read by software from the paper's tables and supplementary files (Rummagene). Names were converted to human gene symbols, whatever the organism studied; row order is not kept.

Column: pone.0118946.pdf-0-Gene_name
Genes (6): ANAPC2, CLCN6, GNB3, MIOX, MMP12, QRICH2
